Paper: PMC11614215
Source: Rummagene, which extracts columns of genes from supplementary tables. Genes are given as human symbols even where the study used another organism, and not in the table's order.

Column: pbio.3002852.s011.docx-0-Fungus_ID
Genes (5): CENPX F2 C7 ACKR2 MSH5
